Paper: PMC10858724
Gene lists read by software from the paper's tables and supplementary files (Rummagene). Names were converted to human gene symbols, whatever the organism studied; row order is not kept.

Column: BRB3-14-e3399-s002.xlsx-Table_S4-Unnamed_15
Genes (50): C2, IL18, NLRP12, ICAM4, TPCN1, SELPLG, ABO, MAML2, RAD17, MYRF, CASP5, TNFSF10, GRK7, SLC2A6, FUT3, MTX1, TNFRSF17, IL36R, KNG1, MEP1B, UBE2J1, NFE2L3, GBGT1, AKAP6, C12orf42, ICAM1, SURF1, ST3GAL4, DBH, SERPINA1, IL5RA, LEKR1, GFI1B, SELE, NLRC4, GCNT1, MMAB, IFNGR1, IL1R1, NAPRT, STKLD1, PLAUR, ST6GALNAC4, CFH, APOH, SARM1, HNF1A, ST3GAL6, OAS3, CELSR2

Column: BRB3-14-e3399-s002.xlsx-Table_S5-Unnamed_1; BRB3-14-e3399-s002.xlsx-Table_S5-Unnamed_3
Genes (17): ICAM1, CELSR2, MMAB, SURF1, GCNT1, ADAR, SARM1, OAS3, IL6R, NLRP12, ABO, S100A13, IFNGR1, MYRF, GBGT1, SERPINA1, NFE2L3

Column: BRB3-14-e3399-s002.xlsx-Table_S6-Unnamed_1; BRB3-14-e3399-s002.xlsx-Table_S6-Unnamed_3
Genes (13): KNG1, ABO, SURF1, GRK7, TNFRSF17, MMAB, S100A13, DBH, GBGT1, RAD17, LEKR1, NLRC4, IL36R

Column: BRB3-14-e3399-s002.xlsx-Table_S8-Unnamed_3
Genes (5): NLRP12, FUT3, NAPRT, C12orf42, ABO
